Paper: PMC1309615
Source: Rummagene, which extracts columns of genes from supplementary tables. Genes are given as human symbols even where the study used another organism, and not in the table's order.

Column: 1471-2148-5-62.nxml--Gene
Caption: linked, although the statistic is on the edge of significance (Median Test, ChiSquared = 3.**5**)  Evidence for or against dosage sensitivity of ligand and receptors that were possibly the source for or the consequence of block duplicationHGFMET*MST1RONDLL1NOTCH3*DLL3NOTCH4FGF1FGFR3*FGF2FGFR4FGF8FGFR1*FGF17FGFR2*FGF18
Genes (17): NOTCH4, FGFR3, FGFR1, FGF17, FGF2, DLL3, NOTCH3, FGF18, MST1R, FGFR4, FGF1, FGF8, HGF, MET, FGFR2, MST1, DLL1
